Paper: PMC10879703 (part 1 of 2)
Source: Rummagene, which extracts columns of genes from supplementary tables. Genes are given as human symbols even where the study used another organism, and not in the table's order.

Column: mmc2.xlsx-Table_S1-Table_S1_Related_to_Figure_1_List_of_Glycosylation-related_genes_used_in_this_paper
Genes (367): LGALS4, GALNT10, GALNT15, CHPF2, B3GNT9, ST3GAL3, HK3, KHK, PIGA, SLC35B2, QTGAL, IDUA, NEU1, LGALS1, B3GLCT, HYAL2, CHST10, SLC35A3, SULF2, ST6GAL2, B4GALT4, MFNG, GALNTL5, LGALS9B, COLGALT1, MAN2B1, B4GALNT3, A4GNT, MUC5AC, EXTL2, ENGASE, GALK2, SLC35C1, TMTC2, GAL3ST1, UGT2B28, HS3ST2, POMGNT1, SLC35B1, B3GNT2, POFUT3, HYAL1, MUC19, MUC1, NANS, ST8SIA2, RFNG, FKRP, DAD1, PIGC, POMGNT2, POFUT2, NDST3, B4GALNT4, TUSC3, NDST2, DPY19L1, GBA2, CHST3, GALNT14, GAL3ST3, HS3ST1, B4GALT5, ALG13, ALG11, POMK, HS6ST2, ST6GAL1, FUT8, ALG10B, LGALS7B, AGA, MUC8, LGALS8, A4GALT, SLC33A1, GCNT4, EOGT, LGALS3BP, GALNT12, UGGT2, HS6ST1, HS3ST5, GALNT8, UXS1, B3GALT1, GMPPA, MUC3B, MAN1A1, GALNT13, UGT1A1, UGP2, SLC35D2, LGALS12, NAGLU, MGAT5, GALE, B4GALT1, MGAT4B, ALG2, FUT3, STT3A, MAN2A1, GALNT1, ST6GALNAC6, NEU3, CSGALNACT2, ST3GAL1, SLC35D1, MAN1B1, B3GALT4, DPY19L3, FCSK, EXT2, ST8SIA4, TPST1, B3GNT5, GAL3ST2, B3GNT8, HPSE, ALG6, ALG10, CHST14, UGT8, MUC12, CMAS, ST3GAL4, GNB1, B3GALT2, B3GAT3, B3GALT5, CHST9, UGT2A1, CHSY1, LGALS9, LARGE2, ALG5, MUC4, B3GNT7, GNPDA1, POMT2, RACK1, HEXA, POFUT4, MUC13, GLA, B3GAT2, NPL, LARGE1, FUT5, FUT2, SLC35A1, B3GALNT1, LGALS13, POGLUT2, HS3ST6, GCNT7, CHST11, B3GALT6, STT3B, MAN2B2, MPI, FPGT, PSAP, GALNT3, UAP1, ST3GAL2, NEU4, PGAP4, GNPNAT1, CHSY3, B4GALT6, FUT1, ST6GALNAC4, ST8SIA5, ST3GAL6, ALG12, B3GNT6, B3GAT1, DPM2, HGSNAT, DPY19L2, MAN1A2, CHST1, MANBA, GNS, RPN2, MUC16, DPM1, SLC35A2, RPN1, HS3ST4, OGT, CSGALNACT1, ST6GALNAC2, GCNT3, FUT7, ST6GALNAC3, FKTN, B4GALNT2, MUC6, DPM3, GNE, EXT1, GALNT6, GBGT1, UGT2B17, TPST2, PMM1, OGA, GBA3, GM2A, CHST15, GMDS, B3GALNT2, B3GNT3, ABO, CHPF, SPAM1, MUC7, SGSH, PMM2, SLC35B3, GALC, MUC2, MGAT4D, GCNT2, CHST2, HAS1, EXTL3, MAN1C1, UGT2B10, B4GALNT1, FUT6, B4GALT2, HK2, LGALS14, UGGT1, GLB1, ST6GALNAC1, PIGV, HEXD, GALNT16, HK1, ALG14, UGT2B4, SULF1, GALNTL6, DDOST, NEU2, NDST1, TMTC3, NAGK, CHST8, NANP, HS6ST3, MGAT5B, DPAGT1, GALNT4, MAN2A2, GANAB, HAS2, GCNT1, CHST7, XXYLT1, MGAT4C, XYLT2, FUCA2, STS, HPSE2, ST8SIA6, C1GALT1, MUC21, GALK1, MOGS, RFT1, CHST6, CHST13, MAN2C1, PGM1, NDST4, HS2ST1, GALNT2, MGAT4A, GLCE, LGALS9C, C1GALT1C1, RXYLT1, POFUT1, ALG8, OVGP1, B4GAT1, CHST4, GPI, XYLT1, GALNT5, ST3GAL5, GXYLT1, LGALS16, GALNT7, GFUS, B4GALT7, MUC20, PIGB, ALG3, ALG1, GMPPB, POMT1, MUCL1, COLGALT2, POGLUT3, FUT4, MUC15, SLC35D4, LGALS3, FUCA1, HS3ST3B1, UGDH, GAL3ST4, MUC5B, ALG9, HEXB, DSEL, GALT, B4GALT3, GXYLT2, GALNS, HS3ST3A1, UGCG, B3GNT4, GUSB, IDS, TMTC1, LGALS7, LFNG, MGAT1, CHST12, FUT9, PIGZ, ST6GALNAC5, MGAT3, GALNT18, PIGQ, POGLUT1, MGAT2, GALNT11, UST, DPY19L4, PIGM, GALNT9, MUC17, MUC3A, HYAL3, EXTL1, ST8SIA1, GBA1, ST8SIA3, PIGP, DSE, HAS3, LGALS2, HYAL4, CHST5, GALNT17, RENBP, PIGH, TMTC4

Column: mmc2.xlsx-Table_S1-Unnamed_2
Genes (21): PGAP4, POGLUT2, XXYLT1, RXYLT1, GALNT15, POGLUT1, B3GLCT, UGGT1, GALNT18, GALNT16, SLC35D4, UGGT2, COLGALT1, COLGALT2, LARGE1, POMK, HEXD, EOGT, LARGE2, POMGNT2, POGLUT3

Column: mmc3.xlsx-Table_S2-Unnamed_2
Genes (44): XYLT1, MUC3A, MUC3B, SLC35D1, POMT1, GBA1, DPM1, ST6GALNAC1, NEU1, GALNT2, ITGB8, ARSB, SPON1, BCAN, MAN2A1, PRKD1, C1GALT1, FUT7, MUC1, ST3GAL1, FUT8, ALG12, GNE, FUT1, OGT, FCSK, POFUT1, SUMF1, SDC3, B4GALT7, CSPG4, ST8SIA1, NT5C3A, PIGA, CSGALNACT1, ST6GALNAC3, HEXA, GPC2, CD44, GALNT1, ADAMTS9, MGAT1, B4GALT4, ST6GAL1

Column: mmc3.xlsx-Table_S2-Unnamed_3
Genes (49): GALNT10, EOGT, POFUT3, CERT1, UST, POMT2, HEXA, MUC12, MUC5B, CD44, MUC3B, CHST7, ALG13, PIGC, BCAN, NEU3, MLYCD, ST3GAL2, MGAT2, B4GALT1, SLC2A1, SLC35D2, XYLT2, FPGT, GBA1, FUT7, B4GALT5, SUMF1, P2RX7, POFUT2, PNLIPRP2, SERINC5, ST6GALNAC2, NEU4, ST8SIA5, ST6GALNAC4, SDC3, B3GALNT2, DPM2, XYLT1, SPON1, NANS, C1GALT1C1, SDC4, MAN2A1, ST6GAL2, FUCA1, ST8SIA2, HEXB

Column: mmc3.xlsx-Table_S2-Unnamed_4
Genes (49): ST6GALNAC3, VCAN, ALG13, CFP, EXT1, KCNE1, GCNT1, ST8SIA3, B4GALT6, MFNG, B3GLCT, MUC5B, EXTL2, GALNS, FUT2, CERT1, B4GALT7, GFUS, ST8SIA1, DLD, GUSB, POMGNT1, ST6GALNAC5, MGAT3, NEU4, ALG14, GLB1, B4GALNT1, ALDH5A1, ENPP7, UST, ST3GAL3, HPSE, MUC13, GALNT11, HEXB, MUC7, SLC35D1, GBA1, PGAP2, BGN, DEGS2, NANP, POFUT1, GPC3, GALNT3, B4GALT2, PIGH, MAN1B1

Column: mmc3.xlsx-Table_S2-Unnamed_5
Genes (59): CD44, GALNT12, FUT8, BCAN, GALNT4, LFNG, SUMF2, FGF2, CHPF, GCNT3, HEXB, GMDS, ALDH5A1, SLC35H1, CERT1, PIGP, ST6GALNAC3, ALG14, NEU2, HS3ST3A1, CHST7, DEGS2, CPTP, GM2A, ST6GALNAC6, ST8SIA4, CMAS, UST, SDC4, B4GALT3, MUC7, B4GALT1, B3GALT6, GANAB, GLB1, SLC35D2, B3GALT5, MGAT4A, FUT3, XYLT2, DSE, MUCL1, POFUT2, EXT2, B3GLCT, PLPP1, NT5M, VCAN, XYLT1, GMPPA, ST3GAL1, MUC15, CHST1, AGK, IDUA, OGA, ST6GALNAC4, ST3GAL4, B3GNT5

Column: mmc3.xlsx-Table_S2-Unnamed_6
Genes (60): GLB1, CSNK1G2, STT3B, HS3ST3B1, UST, PIGQ, BGN, ALG14, MUCL1, CPTP, PGAP2, FUT4, ST6GALNAC5, HEXA, ALOX12B, GMPPA, ST8SIA5, DEGS2, XYLT2, AHCY, HMMR, ALG2, PNLIPRP2, GALNT6, CD44, UGDH, B3GNT2, VCAN, SLC35A1, GPC4, MGAT4B, PLPP1, CHPF2, CTBS, EXT1, CHST1, ST3GAL1, PGAP3, ST3GAL5, MUC16, GUSB, FUT1, ST3GAL2, GCNT4, MFNG, GALNT13, MUC7, XYLT1, GLCE, B3GLCT, B3GNT5, SDC4, B4GALT1, RFNG, HEXB, CHPF, SLC35C1, B3GAT3, B4GALT2, GOT1

Column: mmc3.xlsx-Table_S2-Unnamed_7
Genes (59): GLB1, HS3ST3B1, GALNT14, PLPP2, ST3GAL1, PIGY, UST, POFUT3, B3GNT5, ST8SIA6, ALG2, ST3GAL6, CPTP, HEXB, GPC5, PLPP1, GALNT7, GALNS, FUT3, CHST6, HPSE, VCAN, CELA1, B4GALT1, PARP2, EXT2, CHPF2, HS6ST3, CANT1, ST6GALNAC4, EXTL2, GAL3ST3, NUDT1, HYAL3, ST3GAL2, HS3ST5, CLN3, BPNT2, XYLT1, GNS, CSGALNACT1, BGN, HEXA, ARSA, CD44, FUCA1, ST6GALNAC6, ALG3, ALOXE3, RPN1, MUC17, FUT1, B3GNT6, PIGA, XYLT2, FUT5, MGAT4C, B4GALT3, LFNG

Column: mmc3.xlsx-Table_S2-Unnamed_8
Genes (55): PIGB, CHPF2, GALNS, GPC1, GOT2, GNS, CPTP, PREB, ALG6, VANGL2, HPSE2, HMMR, B4GALT2, VCAN, ARSD, C1GALT1C1, B3GNT9, B3GALNT1, AGER, GLB1, CD44, XYLT1, FUT2, B4GALT4, ST8SIA2, GPC6, GALNT2, ARSA, MUCL1, ALG2, LYVE1, MUC19, NUDT15, ST3GAL3, DPM2, DCN, EXTL3, RFNG, PPM1L, MGAT4D, HEXB, ST3GAL1, ASAH1, FMOD, EDEM1, SLC33A1, B4GALNT1, FUT6, GALNT8, B3GNT6, FUT8, CHST12, HS6ST1, EXTL1, XYLT2

Column: mmc3.xlsx-Table_S2-Unnamed_9
Genes (53): MUC2, FMOD, CLN8, LIPC, EXTL3, MGAT5, ST8SIA1, GNS, ALG8, XYLT1, CHST14, GLB1, CHPF, ST3GAL4, C1GALT1C1, ALG3, HEXD, EXTL1, GALNT3, ST6GAL1, PSAP, B3GNT7, ST8SIA3, GALNT9, EDEM2, GXYLT2, NUDT16, ST3GAL3, ACER1, PIGL, HYAL1, STAB2, FUT4, ADAMTS7, B3GALT1, B4GALT1, XYLT2, IDS, ST3GAL2, HS6ST2, ADI1, CSGALNACT1, PIGC, B3GAT1, HEXB, PGAP2, ARSA, ARSD, GPC2, HPSE, FUT7, GUSB, B4GALT3

Column: mmc3.xlsx-Table_S2-Unnamed_10
Genes (57): CSGALNACT2, FUT1, ST3GAL3, MUC16, ST3GAL1, ARSL, MAN2C1, GAL3ST3, B3GALT6, ACER3, ST3GAL5, CHST11, ST8SIA5, CHST1, HACD2, B4GALT1, NUDT18, CHST4, CHPF2, PSAP, GPC1, HPSE, HYAL4, GUSB, SLC26A1, B4GALT2, ST6GAL1, VANGL2, ST3GAL2, PIGW, ST8SIA4, FUT9, ST3GAL4, XYLT2, EDEM3, ARSA, ALG9, HEXB, ALG6, GALNT16, MUC20, HYAL2, B3GALT2, BPNT2, GPC3, CWH43, GNS, FUCA2, GALNT4, GCNT1, MGAT5B, B3GAT2, IDUA, EXT1, ITIH1, CERK, SMPD1

Column: mmc3.xlsx-Table_S2-Unnamed_11
Genes (56): AHCY, PIGF, CHST10, HPSE, MAN2B1, GPC2, LIPC, NAGLU, B4GALT3, MUC13, B4GALT1, FUT5, GALNT5, ALG8, CD44, HYAL4, B3GALT4, ST3GAL3, HMMR, NUDT7, ST6GAL2, GALNT15, CSPG5, ARSF, HAS1, GALNS, ST3GAL6, MUC21, CHST12, C1GALT1, HSPG2, PDGFRB, THBS1, CHST11, HYAL3, HGSNAT, ST6GAL1, EXT2, GPC4, ST3GAL5, ST8SIA6, ARSD, ARSL, DSE, GUSB, FMOD, CSPG4, GPLD1, IDS, SAMD8, PDE5A, PSAP, GCNT1, ST3GAL1, CERS2, RFT1

Column: mmc3.xlsx-Table_S2-Unnamed_12
Genes (55): GLCE, ARSG, FUT9, CHST2, PSAPL1, CHST13, B4GALNT1, SMPD4, DPM1, ALG9, CANT1, GXYLT1, MUC2, CEMIP, GAL3ST3, VCAN, ITIH2, CSPG5, SGPL1, GPC5, GPC3, SGSH, ST3GAL1, AGRN, GALNT6, ST6GAL1, POFUT3, CERS3, NDST1, SGMS1, DSE, APIP, ST3GAL3, ST3GAL4, HEXB, ST3GAL2, CSPG4, MUC3A, CHST12, FBXO2, ST6GALNAC1, GLB1, FUT6, ST6GAL2, GALNT18, HPSE, ARSL, IDS, SPAM1, PIGM, ST3GAL6, CHST7, B3GAT3, EDEM1, MAN2B2

Column: mmc3.xlsx-Table_S2-Unnamed_13
Genes (63): IL1B, BPNT2, ST3GAL1, GALNTL5, ST3GAL6, CALR, DSEL, CSGALNACT1, MUC3B, P2RX1, ST3GAL2, IDUA, PIGG, POMK, MANBA, FUT3, RFT1, CHST14, ST6GALNAC2, SLC26A2, HAS2, HS6ST3, PIGX, GPC6, CHST5, HPSE, ST6GAL2, PSAPL1, GPC4, PDE9A, GALNT7, FBXO6, PSAP, NDST2, B3GLCT, ARSF, CHST13, B4GALNT1, FUT2, SPTLC3, GNS, FUT4, POFUT1, FUT9, CHST15, C1GALT1, CSPG4, ARSH, ST8SIA1, CERS4, EXT1, CHST4, HPSE2, ST3GAL3, FMOD, FUCA1, HMMR, B3GNT2, ST6GALNAC1, TGFB1, DPM2, MUC4, HGSNAT

Column: mmc3.xlsx-Table_S2-Unnamed_14
Genes (60): BHMT2, ST8SIA5, ARSG, PIGH, GALNTL6, ST6GALNAC2, EXTL2, BPNT2, GUSB, ENGASE, CHST2, ST6GAL1, GALNT8, ST6GALNAC3, B3GNT3, DAD1, HPSE, CHST3, GPC1, ARSL, CHST6, ST3GAL2, SLC9A1, ST3GAL3, GXYLT1, ST3GAL1, CHST14, HPSE2, LIPC, HYAL1, NSMAF, ADAMTS12, FUT4, PIGV, HS2ST1, B3GNT5, ARSI, VANGL2, RFT1, SGPP1, CSPG4, SGMS2, GNPNAT1, EXT2, ITIH3, ARSF, FUT9, PNLIPRP2, DPM3, EDEM2, HYAL4, B3GAT3, IDS, MGAT5B, ST3GAL6, DCN, MUC4, NDST3, HMMR, CHST15

Column: mmc3.xlsx-Table_S2-Unnamed_15
Genes (59): HPSE, IDS, GALNT9, POFUT2, CHST5, HYAL2, LIPC, FUCA1, PRELP, NDST1, CHST9, CHST2, DPM1, ST3GAL3, CHST8, ARSG, NDST4, SGPL1, PSAPL1, B3GNT6, FKRP, NGLY1, PIGN, ST6GALNAC4, SGSH, ORMDL1, GPC5, B3GNT2, GCNT2, ANGPT1, LYVE1, CBS, GALNS, PIGK, GMPPB, MUC5AC, HAS3, ST6GALNAC3, B3GLCT, SULF1, ST6GAL1, ARSJ, HPSE2, POMGNT2, CHST3, ARSH, FUT8, CERS5, NCAN, CHST15, IDUA, POFUT4, AGRN, HS3ST1, GALNT1, ST3GAL2, PLPP2, HEXB, CD44

Column: mmc3.xlsx-Table_S2-Unnamed_16
Genes (57): HPSE2, EGFLAM, DPM2, ST3GAL4, LYVE1, CHST3, CHST6, CHST5, PIGB, CHST2, SGSH, GLCE, IDS, B3GNT3, GLB1, ARSI, IDUA, HS3ST2, MUC5B, B3GALNT2, CHSY1, HMMR, ORMDL2, PNP, EXTL1, ST6GALNAC4, FUCA2, SPTSSA, ACAN, STAB2, PXYLP1, ITIH5, OSBP, FKTN, ST3GAL3, SLC35B2, ARSF, B3GALT6, C1GALT1C1, POGLUT1, B3GNT4, DCN, ARSH, EDEM3, GALNT15, GXYLT1, FUT5, GPC1, PGM3, PIGL, ST3GAL1, ST3GAL5, CSGALNACT1, ST6GALNAC5, ARSK, CHST9, ST3GAL2

Column: mmc3.xlsx-Table_S2-Unnamed_17
Genes (53): NAGLU, GXYLT1, PIGM, KERA, SGPP2, CHSY3, MUC12, GCNT4, HS3ST3A1, GFPT2, GNPNAT1, GNS, GPC6, ST6GALNAC5, ST3GAL4, ORMDL3, GALNT1, HYAL3, POMK, NDST2, SULF2, B3GNT5, STT3A, ST3GAL5, PIGO, CHST5, ST3GAL6, B3GALT6, GAL3ST3, ARSI, DCN, SPTSSB, MUC6, IDUA, GAL3ST4, FPGT, ASAH1, MDH1, HS2ST1, SLC35B3, ST6GALNAC6, ST3GAL2, AGA, ARSJ, GALNT10, PRELP, CHSY1, BMP2, CHST9, CHST6, FUT6, B3GAT1, HEXA

Column: mmc3.xlsx-Table_S2-Unnamed_18
Genes (52): PIGF, POFUT1, HS3ST3B1, MUC7, P2RX1, GXYLT2, CHST2, HEXB, HS6ST1, ALG1, GBA1, ST6GALNAC6, HSPG2, MUC6, ARSK, GCNT1, B3GAT1, PIGN, ST3GAL6, ITIH6, IDUA, ST3GAL1, PPM1L, CTH, CRPPA, GUSB, SAMHD1, SGSH, SPTLC1, EXTL3, PGM3, EXTL2, ST8SIA2, CERS6, EGFLAM, B3GALT1, STT3B, CSGALNACT2, CHST6, ST3GAL5, B3GNT4, LUM, B3GAT2, B3GNT7, ARSG, ACAN, HYAL4, LALBA, HEXA, GM2A, GALNT10, ARSJ

Column: mmc3.xlsx-Table_S2-Unnamed_19
Genes (56): GPAA1, ARSK, CLN3, B4GALT1, LIPC, GCKR, GALNT11, PIGO, CHI3L2, NEU1, ST3GAL6, KERA, PRELP, CHSY1, HEXB, FKTN, ST8SIA3, B3GAT2, CHSY3, DOLK, ST6GALNAC1, STAB2, ST3GAL2, NCAN, GAL3ST3, MKI67, GBA2, AGXT, PRKCSH, FUCA1, MUCL1, HS6ST2, CHST7, FUT9, GXYLT1, CHST5, GALNT10, B3GALT2, SMPD1, NDST3, ARSH, B3GAT3, IDS, HS3ST5, B3GALT6, MGAT1, HS3ST3B1, AGRN, SPTLC2, CSPG5, ARSJ, SGMS1, COLGALT1, SDC1, LARGE1, ST3GAL3

Column: mmc3.xlsx-Table_S2-Unnamed_20
Genes (55): ACAN, FOXL1, SMPD3, DSE, HS3ST4, SGMS2, B3GNT7, ST8SIA4, ST6GALNAC2, ST3GAL4, DCN, PIM1, NDST4, MGAT2, TLCD3B, HS6ST3, HGSNAT, CSGALNACT2, PIGK, ST8SIA2, FKRP, CYTL1, CSGALNACT1, GFPT2, ARSK, GOLPH3, EIF2B1, MDH2, DPM3, MUC15, PLPP3, UPB1, POFUT2, B3GAT1, TUSC3, GALNT12, HS3ST5, DOLPP1, IDUA, CTH, B3GNT2, CSPG4, GPC1, ARSI, GALNT5, ASAH1, LUM, B3GALT6, B3GNT8, CHST6, FUT3, IDS, COLGALT2, CHSY3, HS3ST6

Column: mmc3.xlsx-Table_S2-Unnamed_21
Genes (52): PIGP, B3GAT3, CERS1, SGPL1, ASAH1, FGF2, VANGL2, GALNT12, HMMR, MGAT1, GAL3ST1, PLOD3, ST6GALNAC1, HS3ST1, B3GNT3, ARSJ, ST8SIA6, EIF2B2, HS6ST1, HEXA, B3GAT1, SDC2, CSGALNACT2, NEU2, SPHK1, CDO1, CHIA, CHST7, MUC17, GALNT11, DPM3, GXYLT1, AHCY, CERK, PIGS, EXTL2, DSE, GALNT13, B4GALT7, CSPG5, RXYLT1, MPDU1, KERA, ALG1, ABO, SMPD4, DCN, NAGLU, ADAMTS5, ST3GAL5, LYVE1, SIRT3

Column: mmc3.xlsx-Table_S2-Unnamed_22
Genes (51): KDSR, MUC19, NAGLU, FMOD, BCAN, GCNT3, CYTL1, STAB2, B4GAT1, B3GAT2, SIRT1, B3GNT2, GANC, ALG1, HPSE, DOLK, ST8SIA3, B3GNT8, CERK, CSPG4, LIPC, SLC9A1, DCN, SGSH, IDUA, SULF1, HS6ST2, GALNS, ASAH2, GALNT14, LARGE1, ACER2, POMT1, CWH43, ALG5, PRELP, DSE, LUM, GALNT13, PGAP1, EIF2B4, PIGT, ST6GALNAC3, SAMD8, HS3ST2, ST3GAL6, B3GNT4, ABCC5, ADAMTS13, GAL3ST4, ARSK

Column: mmc3.xlsx-Table_S2-Unnamed_23
Genes (51): SGMS1, GCNT1, ABCC5, ACAN, SPHK2, CHST7, B3GAT3, CSGALNACT1, HSPG2, B3GALT6, B3GNT2, SGSH, CREM, GLCE, DSE, PIGQ, EGFLAM, HS3ST3B1, PCYOX1L, CSPG4, PPP2CA, B3GNT3, GAL3ST3, ST6GAL2, DOLPP1, GALNT12, BCAN, HPSE2, GALNT2, ENOPH1, CHID1, NEU3, AKT1, IDS, GLB1, NDNF, PIGU, POMT2, B3GNT7, PLPP3, MUC21, ADAMTSL1, HS3ST4, BGN, ALG11, UGCG, GBA2, LARGE1, GALNT14, CERS2, ASAH1

Column: mmc3.xlsx-Table_S2-Unnamed_24
Genes (49): GALNT2, HS6ST3, CHST7, CSPG4, HS3ST3A1, PPP2R1A, UGT8, GNS, STS, B3GNT2, ACAN, BMPR1B, LARGE2, DCN, KERA, CERK, NCAN, SPOCK2, B3GAT3, SPHK1, AGRN, CSGALNACT1, PMM1, ITIH4, SLC37A4, GAA, ST6GALNAC4, SULF2, LARGE1, GALNT17, SPTLC1, B3GNT4, GGT1, EXT1, PGAP1, SGMS2, GALNT3, GPC1, GALNT13, DPM3, IDUA, MAN1A1, ST8SIA4, LYG1, B3GNT3, HYAL3, DSEL, NEU1, OGN

Column: mmc3.xlsx-Table_S2-Unnamed_25
Genes (46): MRI1, B3GALT6, DCN, HYAL4, GXYLT2, NDST1, CWH43, GALNT4, CERS3, EXTL2, SPOCK3, PIGS, GLTP, B3GNT7, GALNT14, OMD, PXYLP1, P2RX7, LUM, GNPTAB, SDC1, ITIH1, A4GALT, GPD1L, B3GNT3, VAPB, ARSB, ADAMTSL4, HGF, BMPR2, ST6GAL1, CREM, HS3ST5, PMM2, B4GALT5, NEU4, SGPL1, CSPG4, CHIT1, STAB2, C1GALT1, DPM3, SPTLC2, B3GNT4, CSGALNACT1, PIGZ

Column: mmc3.xlsx-Table_S2-Unnamed_26
Genes (42): GAL3ST1, GXYLT2, B3GNT4, HYAL1, GALNT6, BGN, GAL3ST3, LYG2, ST8SIA6, OGN, SAMD8, TLCD3B, PIGG, GALNT3, GNPTG, EXT2, MPI, STS, SDC2, HS6ST3, ITIH2, GALNT2, MAN1A2, AGRN, ITGB8, PXYLP1, ENTPD5, MTAP, NEU2, GXYLT1, NCAN, NDNF, GUSB, B4GALT2, NDST2, KDSR, IDS, PIGT, SEC24B, GALNT1, CREM, ARSB

Column: mmc3.xlsx-Table_S2-Unnamed_27
Genes (39): GXYLT2, DPAGT1, CLN6, B4GALT1, CHST8, SAMD8, ENPP7, CHPF, STS, OMD, GALNT6, MTHFD1, GALNT7, GLTP, PIGU, HS3ST4, EDEM1, HEXB, B3GNT7, CTBS, SPHK2, AGK, B3GALT6, ITIH3, GGT1, ST6GALNAC5, PLPP3, GPC1, IDUA, MAN1B1, DCN, B4GALT3, ERP44, GALNT10, B4GALT5, HYAL2, B3GNT2, ALDH3B1, HEXA

Column: mmc3.xlsx-Table_S2-Unnamed_28
Genes (38): CHST2, SPTLC1, ALG10, MUC20, GM2A, ALOX12B, SPHK1, NEU3, IDUA, GPC2, CHPF2, ALG11, B3GNT3, IL1B, MAN1C1, CERS4, GALNT11, UGGT1, LCT, SGMS1, GLCE, B4GALT2, GALNT7, MTHFD2L, OGN, PIGV, SPOCK2, NDST3, LYG1, LYVE1, GAL3ST2, B3GAT1, GALNT3, ITGB8, ITIH5, HGSNAT, HEXA, GAL3ST1

Column: mmc3.xlsx-Table_S2-Unnamed_29
Genes (37): GALNT12, ALOXE3, KDSR, ST3GAL1, GAL3ST4, LYG2, CHST11, GALNT4, PCYOX1, HS3ST4, CHST5, ALDH3B2, NEU4, GALNT8, GPC3, ITIH6, PRPS1, NDST4, ST8SIA1, ST6GALNAC6, OMD, NAGLU, B3GNT4, SPTLC2, MTR, HMMR, B3GAT2, ALG10B, MAN2A2, EDEM2, B4GALT3, SPOCK3, HS6ST3, PIGW, SGMS2, CEMIP, EGFLAM

Column: mmc3.xlsx-Table_S2-Unnamed_30
Genes (35): SMPD2, ALG5, B4GALT2, MKI67, DEGS1, GALNT9, B3GNT7, GPC4, PXYLP1, SPHK2, ST3GAL2, ST8SIA5, HACD1, SGSH, CERS5, GALNT13, CHST12, TGFB1, LYVE1, B3GAT3, DCN, CNMD, FUT8, GPC1, SGPL1, PIGX, SDC1, CSPG4, CHST6, GALNT6, POGLUT2, PLA2G15, PRELP, HPSE, ACSL3

Column: mmc3.xlsx-Table_S2-Unnamed_31
Genes (33): GALNT7, B3GALT6, OGN, PIGY, GPC2, B4GALT3, IL15, DPM3, P2RX7, ST8SIA2, POGLUT3, STS, CSPG4, DDOST, EDEM3, CHST13, SPACA3, GALNT14, PPP2R5D, NDNF, MTRR, HPSE2, B4GALNT1, SDC2, BMPR1B, ACAN, CHST7, GALNT16, SPTLC1, NCAN, GALNT15, NAGLU, VAPA

Column: mmc3.xlsx-Table_S2-Unnamed_32
Genes (31): SLC9A1, PMM1, ST6GAL1, HYAL1, GPC3, OMD, SGSH, GALNT15, ST3GAL3, SPTLC2, GXYLT1, ARSB, ADAMTS7, PIGZ, CERS6, DCN, CREM, OVGP1, HYAL3, UGCG, ACSL4, B3GNT2, CSGALNACT1, MUC20, ENPP7, B3GAT1, CHST14, HYAL2, PIM1, ST8SIA1, GM2A

Column: mmc3.xlsx-Table_S2-Unnamed_33
Genes (32): GALC, HTRA2, B4GALT2, ACLY, GPC5, GALNT8, GCNT3, MGAT3, GLTP, GALNT18, SPOCK2, GPC4, STS, ST8SIA5, PGLS, ST3GAL4, PLAUR, ITGB8, SMPD1, SPACA3, THBS1, CHST15, PRELP, ST8SIA3, CSGALNACT1, HYAL4, KERA, B3GAT2, GAL3ST1, STAB2, B3GNT3, PMM2

Column: mmc3.xlsx-Table_S2-Unnamed_34
Genes (32): GAL3ST2, TMEM165, ALG11, CHST3, AGK, GBA3, CSPG4, ALDH3B1, FOXL1, PRKACA, RPN2, IDS, MGST3, B3GNT4, GPC5, ABCC5, ADO, B4GALT3, DAG1, ST3GAL5, GBGT1, GPC6, GALNT9, FGF2, SMPD3, SPHK1, HEXA, GALNTL5, STAB2, ASAH2, SMPD1, ST8SIA4

Column: mmc3.xlsx-Table_S2-Unnamed_35
Genes (30): ACAN, B3GNT7, SMPD2, PDIA3, B3GAT3, KDSR, GPC6, ENPP7, SPOCK3, GALNTL6, GAL3ST4, CHST7, NDNF, TET1, CSNK1G2, ST3GAL6, GALNT15, FUT8, ALDH3B2, EGFLAM, OPLAH, IDUA, CHST9, ST3GAL1, RPIA, PRELP, GPAA1, GLA, GXYLT2, MTRR

Column: mmc3.xlsx-Table_S2-Unnamed_36
Genes (28): B4GALNT1, CHSY1, GCNT4, UGGT1, MAN2B1, SPHK2, CSGALNACT1, B3GNT8, HACD1, ACSS1, SUMF2, HS2ST1, ALOX12B, GAL3ST1, GCNT3, PRKACB, FOXC1, SPOCK2, LUM, IGF1, SMPD4, LYG1, FGF2, MGAT4A, GAL3ST4, AKT1, ST8SIA6, AGRN

Column: mmc3.xlsx-Table_S2-Unnamed_37
Genes (30): NCAN, HGF, HS3ST4, GCNT4, HS3ST1, MGAT4B, GBGT1, CRPPA, ST6GALNAC1, ACAN, SPTLC1, SPOCK3, GAL3ST3, ST3GAL1, P2RX7, SMPD1, PRKCSH, PRKACG, CSNK1G2, B3GALT6, CHSY3, ELOVL1, ST3GAL2, ASAH2, MUC16, ARSB, B4GALT2, P2RX1, ACSS2, CDA

Column: mmc3.xlsx-Table_S2-Unnamed_38
Genes (29): AGRN, ST8SIA1, CTSA, PXYLP1, ENPP7, SPTLC1, MAN2A1, ST3GAL2, MGAT5, TET1, GM2A, SMPD3, ACOT7, SLC2A1, MPC2, CSGALNACT2, HS3ST2, HEXA, IL1B, PDGFRB, B3GAT1, LYG2, CNMD, ALOXE3, ST3GAL1, B4GALT3, B4GALT2, SPTLC2, MAN2B2

Column: mmc3.xlsx-Table_S2-Unnamed_39
Genes (30): ST3GAL2, ST6GALNAC2, HYAL1, SPTLC2, SLC9A1, ST8SIA5, RPN2, GLTP, B4GALT4, ADA2, HS3ST3A1, HSPG2, B3GAT2, ART4, SMPD4, SLC2A2, FA2H, ALG5, ITGB8, B4GALT7, GALNT5, CSPG5, MPC1, KIT, TGFB1, ST3GAL3, OGN, CSPG4, MGAT2, SMPD1

Column: mmc3.xlsx-Table_S2-Unnamed_40
Genes (29): GAL3ST2, CYTL1, B4GALNT1, QTGAL, GPAA1, ATP7A, UGCG, DCN, BCAN, ST3GAL3, B4GALT3, B3GALT6, MUC16, SLC9A1, HS3ST3B1, ST3GAL4, DLAT, OMD, SMPD3, B4GALT5, USF3, AGK, GXYLT2, SLC2A3, GXYLT1, B3GAT3, AGRN, LYVE1, MGAT5B

Column: mmc3.xlsx-Table_S2-Unnamed_41
Genes (27): HYAL2, MLYCD, SLC35H1, B4GALNT1, B3GAT1, BMPR1B, BCAN, HS3ST5, UGT8, NAGLU, HYAL1, MOGS, ST3GAL4, ST3GAL3, MUC1, DSE, SMPD4, ITIH1, MAN2C1, GAL3ST4, NUP62, CSNK1G2, GALNT5, GBA2, B4GALT6, B4GALT4, SMPD1
